Paper: PMC6798478
Source: Rummagene, which extracts columns of genes from supplementary tables. Genes are given as human symbols even where the study used another organism, and not in the table's order.

Column: 13000_2019_Article_879.nxml--Fusion_gene
Caption: The first two reported cases were bearing a fusion of ALK with VCL [9, **1**]  Clinicopathological and genetic features of ALK-rearranged renal cell carcinoma in 20 casesVCLTPM3HOOK1NDSTRNEML4
Genes (6): EML4, HOOK1, NDP, STRN, TPM3, VCL
